Paper: PMC12860946
Gene lists read by software from the paper's tables and supplementary files (Rummagene). Names were converted to human gene symbols, whatever the organism studied; row order is not kept.

Column: mmc4.xlsx-TableS4-Unnamed_10
Genes (997): WDR18, PYCR1, GPC4, PSMA5, RPS18, HGH1, POLD1, STAU2, SRPK1, PRPF4, PRP4K, HNRNPA0, NR2F6, TJP2, EPCAM, RFC4, RRP1, ORC5, DNMT3B, HSPA4, YTHDF2, NACC1, MCM5, UBA52, FMR1, EIF4ENIF1, ZC3H7B, CSTF2, PDIA5, KPNA6, COPB1, ZNHIT6, DDX21, NID1, HADHB, FKBP9, SPTAN1, CHTF18, PSMC6, OS9, CHAF1A, ARMC6, RPL18, NPM1, GART, PSMD3, LAMC1, RPL15, PES1, TOP1, DECR1, SF3B2, PLRG1, NME2, EIF2B4, SIN3A, HSPA9, DCAF13, PELP1, ZNF800, PRPF39, NCAPD2, MKI67, RPS15A, LMNB2, NUP155, LEMD3, PPIL2, MCM2, CBX3, MFAP1, ORC1, HNRNPL, CTR9, C5, MACROH2A2, ARPC4, WDR36, CHMP4C, TIMELESS, WDR1, CBX2, CCT7, LAMP2, MTA2, EIF3C, DKC1, FLOT2, CCT8, UTP15, LMAN1, KPNA4, RPS2, VPS16, UBA1, EDEM3, UTP20, PDIA3, PIAS4, POLR2A, LRWD1, ZBTB35, NUP210, TUFM, BRD7, RPL23, RPL7A, QKI, ZC3H18, RAD21, PRKRA, PLOD3, ZMYM2, NOC4L, ZNF638, ZW10, AP2A1, PHB2, RPS3, DYNC1H1, AACS, DDX52, LMAN2L, RPF2, RPA1, RPLP0, STAT3, CCDC88C, RCN2, DBN1, LMF2, MCM4, NUCLEOLIN, WDR5, GPATCH4, COPB2, RUVBL2, TOPBP1, EIF4A1, NVL, SPTBN2, FDX1, PABPC1L, ACTL6A, WDHD1, ORC3, ETFA, SLC25A5, SP1, PIP5K1A, HSP90AB1, P3H3, PTBP1, FTSJ3, PRDX3, UHRF1, EIF3D, DSP, PAF1, DDX42, PSMD2, ZNF346, PPP2R1B, PUM3, NCAPD3, GLG1, NOL11, CWC27, CDC45, AKAP12, XIRP1, VDAC1, SUPT6H, RCOR2, CEBPZ, ATL3, RCN1, MAT2A, LEO1, NID2, ANP32E, FLOT1, MYL6, ADAR, DDX20, PABPC1, RBM34, XRCC6, NR6A1, U2AF2, RPL8, ITGB1, RPL4, TBL3, BRD1, FEN1, ERCC6L, UGGT2, MYNN, RRBP1, CTNNB1, PNO1, WAPL, ILF2, VRK1, EIF4G2, RPL12, KIF23, DDX27, MYO1B, SEL1L, CASP3, SBNO1, GLRX3, IDH3B, SNRNP200, POLR2B, NCAPG2, PPP1CA, CDC40, POLDIP3, CDKAL1, MVP, RCL1, CDK7, CCT5, IPO9, TRIM33, ACTR5, MEN1, FUBP3, SFPQ, ABCE1, CRAT, PRMT5, DDX10, GEMIN5, TOX4, FBL, UTP6, LBR, YTHDC1, STT3A, VDAC2, AHSA1, BRD3, SMARCC1, PYGL, DLAT, G3BP2, NSD2, NCOA5, DDX39A, PRKCSH, SIN3B, MMS19, NOB1, CDC73, FSCN1, DDB1, LAMA1, ALDH2, TXNDC11, MINPP1, PPP2R2A, STT3B, DRG1, ARCN1, SMARCB1, RPS16, PRPF3, GABPA, CIZ1, ACIN1, POU2F1, DDX43, PHB1, PHAX, EBNA1BP2, CDK5RAP3, NOL10, EIF3I, NUP160, PPM1B, SENP3, XRCC5, NOP56, VCP, RPN1, UBR5, BOP1, HELLS, CERCAM, ITGA5, MAD1L1, PPIG, MCM3, LARP7, PUM2, KDF1, EED, CDC5L, EEF1B2, NFS1, EIF3H, ANKFY1, FBN2, SSRP1, MYH9, RPL3, EIF4A3, SAFB, DNAJC2, INO80D, SURF6, RBM28, SMC2, HNRNPAB, HDAC3, PPP1R10, SMC3, RPL5, RFX2, NOP14, DIS3L2, SCYL2, ELF2, NRF1, SRSF1, ARPC1A, HNRNPM, CDH2, USF2, USP5, RPL6, DDX23, INTS3, UCHL5, RSF1, DIS3, POLR1C, MTA3, TPM3, KARS1, RPS23, ASCC3, ORC4, FN1, STIP1, ATXN2L, DNM2, DDX56, RPS25, DNAJB11, CTNNA1, THOP1, TAF1, RBM22, HNRNPU, RACGAP1, TXNDC5, RSL1D1, DDX54, SLC25A3, NOL8, PDIA4, RPL31, TRRAP, GRAMD4, EMSY, BAZ2A, PRIM1, GSN, SEC24B, SMARCA5, TUBG1, NASP, DGLUCY, GREB1, STAG1, PARP2, CCT2, PRKDC, BZW1, RPL18A, COLGALT1, KDM3B, CHD7, TTC13, ATP6V1A, LDHB, DCTN1, NOLC1, EEF1G, PSMD13, RPS7, AKAP8L, MCM10, EIF4G1, PSMA8, RPL9, UQCRC1, ITGA6, RPS6, HIRA, CPSF6, TBL1XR1, ATAD5, ADNP2, CALR, PSMC1, SBF1, EIF3F, RTCA, HNRNPA1, RPL11, DDX4, SDAD1, NOP2, ENO3, LIG3, BAG6, ERAP1, SUCLA2, GLYCTK, NOL7, QRICH1, OGT, ERLIN2, ACTN4, KHDRBS1, SAMHD1, CPSF1, BUB3, IQGAP2, RFC3, RBM19, SART3, C3, SUPT16H, CLTC, POLR1B, LAMB1, TRIP11, DNAJC3, PSMD1, MAK16, SACM1L, ARHGAP35, WDR43, PLAA, RBMX, COL14A1, FIP1L1, NOP58, ZFR, WDR82, RRP9, STK31, ADNP, NRP2, NUDCD1, PCNA, MKRN2, PDCD11, CDH1, PRPF38B, BYSL, HSPA8, VIRMA, RBFOX2, EIF2S1, PIWIL1, TAF9, TRAF4, PUF60, CHERP, THOC5, RAN, CLNS1A, AATF, PPIA, CWC22, NFX1, COMP, EHMT2, HNRNPUL1, MYO5A, RPS5, IGBP1, DDX51, CCT6A, HAT1, OXCT1, GOT2, UBTF, FXR1, RPL34, SNW1, ATIC, MLEC, PLK1, ABCF3, HYOU1, FBXO11, PUM1, RPS11, SF3A2, RBM39, PRDX4, YLPM1, PRIM2, YWHAB, PRPF8, WDR46, XRCC1, CCT4, RBM12B, PSMC3, ERO1A, TLE2, ATP5F1A, HSPA14, RPL10, SNRNP70, SRP72, GAPDH, GPKOW, MTREX, IWS1, RLIM, PRPF19, GABPB2, ALDH18A1, RBM15, HSPB1, NDUFA9, EIF3E, XPO1, RPS19, ARPC2, UBAP2, U2SURP, GSTO2, IGF2BP3, IDH2, VTA1, WRN, ACTR1B, MYEF2, CTPS1, STAG2, RPL30, GEMIN4, AIFM1, RIF1, SMC4, ZNF185, CHD4, MYH10, KPNA2, EPRS1, RPS4X, TRIM71, UGGT1, TTC17, IPO7, PDIA6, PSMD11, UCK2, ABCF1, NOL6, LAS1L, THOC2, EIF2S3, SMAD5, UTP3, PPP4R3B, TOP2A, RRS1, SSB, ATP6V0E1, PARP1, COPA, KRR1, SUMO1, RRM1, UTP18, INTS5, SALL4, SYNCRIP, RBM45, DNAJA2, NOL9, DHX9, RCN3, HNRNPC, CALR3, SRSF9, POLE, CORO1C, MYO1C, ALYREF, TNPO3, CLPTM1, SSR1, PSMD4, PSMD6, RPS3A, HSPA5, EIF2A, RPL19, SRFBP1, SEC23B, RNF213, IGF2BP1, SETDB1, PNN, EIF3B, CAPZA1, NUP98, COPG2, NAP1L1, CANX, BAZ1A, G3BP1, PGK1, RUVBL1, GSTP1, TF, DDX1, PRPF38A, COL18A1, RAD50, MPHOSPH8, ELAVL1, WDR3, RPL28, SUCLG1, KBTBD8, BPTF, SDF4, GANAB, KRI1, RBM12, EP400, RBL1, KNTC1, ERP44, KMT2B, HOMEZ, CABIN1, PRMT1, RPL13, PAN2, THAP12, RPL7, SRSF11, ALCAM, RPL13A, LSM14A, SLU7, MSH2, SF3A1, ATF1, AP1G1, ACADM, CST3, TLE3, INTS1, MCMBP, CAD, ASMTL, GTPBP4, HSP90B1, MCM7, GFPT1, RPL10A, HIP1R, RPN2, SDF2L1, URB2, IDH3G, PLOD2, IDH3A, DDX46, RPS9, MTTP, OGA, H1-0, GGCX, NCAPH2, NUP85, ZC3H7A, SMARCA4, CTSC, YWHAE, MBTD1, DDX3X, P3H1, HK2, ASH2L, CGNL1, DDX24, RPL7L1, RPSA, SF3B3, NSUN2, MTHFD1, EDEM2, NAT10, USP48, GNL2, HCFC1, CTCF, ACO2, DHX37, UCHL1, POLA1, MDN1, NIFK, GLUD1, LRPPRC, ST14, NOC2L, RRP12, TFCP2, ANGPTL2, FXR2, SMC1A, HP1BP3, WDR35, SRCAP, MFN2, CFL1, TAF5, NUP133, NSF, CNPY2, RPL17, EDC4, MOGS, SEC23A, RBM4, ITIH2, GATAD2A, ARHGEF2, RFC2, HNRNPR, PSMD14, CENPI, ATAD2B, SF3A3, KAT7, GBE1, GBF1, CDK11B, NELFCD, WDR12, NCOR1, SERPINH1, EIF3G, SMARCD1, CSDE1, PDS5A, PELO, GPI, YBX1, U2AF1, KDM1A, NGDN, RPS27L, ATP5F1B, ENGASE, GLYR1, HADHA, NUP107, CPSF3, DDX18, SMU1, SNIP1, PSMD8, TJP1, INO80, ZCCHC8, RRP8, MTA1, UFL1, MYO6, AAR2, STIM1, DCTN2, CHD1, HEATR3, RCC1, ARID1A, UBN2, RPL24, EZH2, TEX10, PPIL4, RPL14, MYBBP1A, FKBP10, PSMC4, STRAP, RAP1GDS1, SYMPK, USP7, UROD, PSMA1, SF3B1, DNM1L, ATRX, IK, URB1, POGZ, RNF2, NOM1, UBR4, RBM17, ALDOB, SEC24A, ILF3, CRTAP, PTK7, CALU, PARN, SUV39H1, SEH1L, ZNF318, HDLBP, DMAP1, NUP205, POLR1A, BMP1, EIF2B2, TRUB1, HSPD1, SND1, PIGK, FLNA, DHX8, CP, FBXO44, CDK1, POLA2, ESF1, GNL3L, SMARCE1, DDX47, DGCR8, FLNB, PSMC2, SNRNP40, RFC1, MAPRE1, TPR, PPM1G, SRRM2, WIZ, ACLY, DHX16, MATR3, RPL36A, SART1, C8A, HECTD1, MDH2, EWSR1, AGO2, DICER1, SLTM, RPA2, PHF8, ADRM1, PRMT3, CAPN9, PAICS, ZBTB2, DNTTIP2, LMNB1, NACA, TCF3, JUP, DDOST, UTP4, RBBP4, SUZ12, EIF5, MPHOSPH10, IMMT, PRDX2, KPNA7, ATAD2, PRPF40A, CTNND1, MYO18A, CENPF, RBM25, JARID2, LONP1, DNAJC10, PRTG, ERLIN1, AHCTF1, APOE, EEF2, PTBP2, POLR3B, HUWE1, XAB2, ZBTB16, MYO5B, GCN1, BMS1, P4HB, FUBP1, PSMG1, TOP2B, NKRF, ATF7IP, RBBP5, MSH6, IQGAP3, AP2B1, HDAC6, TRIP12, INCENP, NCAPH, CENPT, SNRPA1, POFUT1, UPF1, PAPOLG, CNOT1, EIF5B, SRP68, ELP1, GNL3, SUPT5H, PWP2, PABPN1, GAPVD1, RPS14, NOC3L, GNA13, CHAF1B, MDH1, NCAPG, ARID2, CHD8, EFTUD2, IPO4, GREB1L, PDS5B, PRPF6, MAN2B1, RANGAP1, SUDS3, XRN2, GMPS, RBM15B, NIPBL, PRRC2B, ACP5, ACTB, EEF1D, NCDN, DHX15, TFAM, CRNKL1, TCP1, HNRNPDL, RFC5, BAZ1B, RB1, RIOX1, XRN1, HNRNPK, CAPZB, PC, RBM6, SUMO3, RPS6KA1, LIMA1, CTBP1, USP10, UQCRC2, ARID3B, CCDC57, WDR75, PSIP1, THRAP3, HEATR1, PSMC5, SCAF4

Column: mmc15.xlsx-TableS12-Unnamed_7
Genes (25): CFL1, VASP, ENAH, TLN2, CDH2, FLNA, ACTN2, PDLIM7, ITGB1, ACTN1, FERMT1, PXN, NEXN, LDB3, CDH1, TLN1, ACTN3, FERMT2, ACTN4, ACTB, PFN1, PDLIM1, ITGA5, FN1, ITGB5

Column: mmc23.xlsx-TableS15-Unnamed_3
Genes (162): ACTN1, ANXA1, ITGA9, ARHGAP32, IQGAP1, HAX1, SORBS1, CD151, RAC1, ITGA5, ILK, PDPK1, PTPN2, DDX27, ITGB1, MSN, INSR, ITGAV, HRAS, RAVER1, TRIP6, CAPN2, PTPN12, SRC, CSK, LRP1, PPFIA1, VCL, PAK1, LASP1, RSU1, ABI1, PTPRA, SLC16A3, ARHGEF2, ITGB3, CALR, INPPL1, HSPB1, ITGA3, NRP2, PTK2, STAT3, CFL1, GAB1, MAPK8, FLNA, ITGA2, ROCK1, FEN1, PDE4D, TLN2, EZR, VIM, DNAJB1, ALYREF, NCK2, CRKL, TLN1, TNS1, CSRP1, MYOM1, ILKAP, SYNM, CRK, FHL3, FERMT1, PALLD, VAV2, SORBS2, LDB3, BCAR1, GIT2, PARVA, ITGA7, PTPN1, ARHGAP5, ELMO1, PLEC, CORO2A, MYH9, PDLIM5, PLCG1, PXN, CYTH2, VASP, DOCK1, PFN1, ITGB5, SORBS3, GIT1, CAPN1, POLDIP3, SVIL, CALD1, LPP, SPTLC1, PTK7, RAPGEF1, P4HB, ITGA6, PRKCA, PLS3, PARVB, RPL23A, FERMT2, PDLIM7, ARPC2, SHC1, NRP1, PPP2CA, ARF1, TNS2, THY1, IRS1, CASP8, ZFYVE21, FLNC, PDLIM1, SLC9A1, PABPC1, TUBA1B, ZYX, NF2, CNN2, ARHGEF6, FN1, PRKACA, PTPN11, FABP3, MRTO4, ARHGEF7, PTK2B, SH2B1, HP1BP3, TGM2, ACTN4, SH3KBP1, SLC3A2, NEXN, GRB2, PPM1F, RHOA, MARCKS, CBL, NEDD9, ITGB4, PIK3CA, DDX18, ENAH, ABI2, KTN1, RASA1, LIMS1, ANKRD28, ASAP2, ACTB, MACF1, PPIB, DNM2, MAPK1, SYNCRIP
